Gene lists read by software from the paper's tables and supplementary files (Rummagene). Names were converted to human gene symbols, whatever the organism studied; row order is not kept.

Genes (6): BCL2, BCL6, CD5, MME, SDC1, TNFRSF8
Column: CCR3-13-e71253.nxml-TABLE_1-Markers

Paper: PMC12597611
